Paper: PMC11728691
Source: Rummagene, which extracts columns of genes from supplementary tables. Genes are given as human symbols even where the study used another organism, and not in the table's order.

Column: toxics-12-00891.nxml-Table_1-Receptors
Genes (10): EGFR, GRB2, IGF1R, IRS1, JAK2, KDR, PIK3R1, PTPN11, SOS1, SRC

Column: toxics-12-00891.nxml-Table_2-Receptors
Genes (10): EGFR, FCGR1A, GRB2, IRS1, JAK2, KDR, PIK3R1, PTPN11, SOS1, SRC
